Paper: PMC10214300
Gene lists read by software from the paper's tables and supplementary files (Rummagene). Names were converted to human gene symbols, whatever the organism studied; row order is not kept.

Column: mmc5.docx-0-Target
Caption: Multimedia component 5
Genes (5): APP, BACE1, CYBB, NCF1, NCSTN
